Gene lists read by software from the paper's tables and supplementary files (Rummagene). Names were converted to human gene symbols, whatever the organism studied; row order is not kept.

Genes (5): IFNG IL10 IL13 STAT6 IL4
Column: main.pdf-4-Unnamed_0; main.pdf-6-Unnamed_0; mmc3.docx-0-Population_of_Makenene
Caption: Supplementary Table S3Results of TDT associating polymorphisms within IL4, IL10, IL13, IFNG and STAT6 genes and infection intensities in S. mansoni infected children from Makenene and Nom-Kandi

Paper: PMC10167540
